Gene lists read by software from the paper's tables and supplementary files (Rummagene). Names were converted to human gene symbols, whatever the organism studied; row order is not kept.

Genes (514): ABCB4, ABCB9, ACAP1, ACHE, ACP5, ADAM28, ADAMDEC1, ADAMTS3, ADGRE1, ADGRE2, ADGRE3, ADGRG3, ADRB2, AIF1, AIM2, ALOX15, ALOX5, AMPD1, ANGPT4, ANKRD55, APOBEC3A, APOBEC3G, APOL3, APOL6, AQP9, ARHGAP22, ARRB1, ASGR1, ASGR2, ATP8B4, AZU1, BACH2, BANK1, BARX2, BCL11B, BCL2A1, BCL7A, BEND5, BFSP1, BHLHE41, BIRC3, BLK, BMP2K, BPI, BRAF, BRSK2, BST1, BTNL8, C1orf54, C3AR1, C5AR1, C5AR2, CA8, CAMP, CASP5, CCDC102B, CCL1, CCL13, CCL14, CCL17, CCL18, CCL19, CCL20, CCL22, CCL23, CCL4, CCL5, CCL7, CCL8, CCND2, CCR10, CCR2, CCR3, CCR5, CCR6, CCR7, CD160, CD180, CD19, CD1A, CD1B, CD1C, CD1D, CD1E, CD2, CD209, CD22, CD244, CD247, CD27, CD28, CD300A, CD33, CD37, CD38, CD3D, CD3E, CD3G, CD4, CD40, CD40LG, CD5, CD6, CD68, CD69, CD7, CD70, CD72, CD79A, CD79B, CD80, CD86, CD8A, CD8B, CD96, CDA, CDC25A, CDH12, CDHR1, CDK6, CEACAM3, CEACAM8, CEMP1, CFP, CHI3L1, CHI3L2, CHST15, CHST7, CLC, CLEC10A, CLEC2D, CLEC4A, CLEC7A, CLIC2, CMA1, CMKLR2, COL8A2, COLQ, CPA3, CR2, CREB5, CRISP3, CRTAM, CRYBB1, CSF1, CSF2, CSF3R, CST7, CTLA4, CTSG, CTSW, CXCL10, CXCL11, CXCL13, CXCL3, CXCL5, CXCL9, CXCR1, CXCR2, CXCR5, CXCR6, CYP27A1, CYP27B1, DACH1, DAPK2, DCSTAMP, DEFA4, DENND5B, DEPDC5, DGKA, DHRS11, DHX58, DPEP2, DPP4, DSC1, DUSP2, EAF2, EBI3, EFNA5, EGR2, ELANE, EPB41, EPHA1, EPN2, ETS1, ETV3, FAM124B, FAM174B, FASLG, FBXL8, FCER1A, FCER2, FCGR2B, FCGR3B, FCMR, FCN1, FCRL2, FES, FFAR2, FLT3LG, FLVCR2, FOSB, FOXP3, FPR1, FPR2, FPR3, FRK, FRMD4A, FRMD8, FZD2, FZD3, GAL3ST4, GALR1, GASK1B, GFI1, GGT5, GIPR, GNG7, GNLY, GPC4, GPR171, GPR18, GPR183, GPR19, GPR25, GPR65, GRAP2, GSTT1, GYPE, GZMA, GZMB, GZMH, GZMK, GZMM, H2AC8, HAL, HCK, HDC, HESX1, HHEX, HIC1, HK3, HLA-DOB, HLA-DQA1, HNMT, HOXA1, HPGDS, HPSE, HRH1, HSPA6, HTR2B, ICA1, ICOS, IDO1, IFI44L, IFNA10, IFNG, IGSF6, IL12B, IL12RB2, IL17A, IL18R1, IL18RAP, IL1A, IL1B, IL21, IL26, IL2RA, IL2RB, IL3, IL33R, IL4, IL4R, IL5, IL5RA, IL7, IL7R, IL9, INKA2, IRAG2, IRF8, ITK, KCNA3, KCNG2, KIR2DL1, KIR2DL4, KIR2DS4, KIR3DL2, KIRREL1, KLRB1, KLRC3, KLRC4, KLRD1, KLRF1, KLRG1, KLRK1, KYNU, LAG3, LAIR2, LAMP3, LAT, LCK, LEF1, LHCGR, LILRA2, LILRA3, LILRA4, LILRB2, LIME1, LST1, LTA, LTB, LTC4S, LY86, LY9, MACF1, MAGEA11, MAK, MAN1A1, MANEA, MAP3K13, MAP4K1, MAP4K2, MAP9, MARCO, MAST1, MBL2, MEFV, MEP1A, MGAM, MICAL3, MMP12, MMP25, MMP9, MNDA, MROH7, MS4A1, MS4A2, MS4A3, MS4A6A, MSC, MXD1, MYB, MZB1, NAALADL1, NCF2, NCR3, NFE2, NIPSNAP3B, NKG7, NLRP3, NMBR, NME8, NOD2, NOX3, NPAS1, NPL, NR4A3, NTN3, NTRK1, ORC1, OSM, P2RX1, P2RX5, P2RY10, P2RY13, P2RY14, P2RY2, PADI4, PAQR5, PASK, PAX7, PBXIP1, PCDHA5, PDCD1, PDCD1LG2, PDE6C, PDK1, PGGHG, PGLYRP1, PIK3IP1, PKD2L2, PLA1A, PLA2G7, PLCH2, PLEKHF1, PLEKHG3, PMCH, PNOC, PPBP, PPFIBP1, PRF1, PRG2, PRR5L, PSG2, PTGDR, PTGER2, PTGIR, PTPRCAP, PTPRG, PVRIG, QPCT, RAB27B, RADX, RALGPS2, RASA3, RASGRP2, RASGRP3, RASSF4, RCAN3, REN, RENBP, REPS2, RGS1, RGS13, RIPOR2, RNASE2, RNASE6, RPL10L, RRP12, RRP9, RSAD2, RUBCNL, RYR1, S100A12, S1PR5, SAMSN1, SCN9A, SEC31B, SELL, SERGEF, SH2D1A, SIGLEC1, SIK1, SIRPG, SIT1, SKA1, SKAP1, SLAMF1, SLAMF8, SLC12A1, SLC12A8, SLC15A3, SLC2A6, SLC7A10, SLCO5A1, SMPD3, SMPDL3B, SOCS1, SP140, SPAG4, SPIB, SPOCK2, SSX1, ST3GAL6, ST6GALNAC4, ST8SIA1, STAP1, STEAP4, STXBP6, TBX21, TCF7, TCL1A, TEC, TEP1, TGM5, TLR2, TLR7, TLR8, TMEM156, TMEM255A, TNFAIP6, TNFRSF10C, TNFRSF11A, TNFRSF13B, TNFRSF17, TNFRSF4, TNFSF14, TNIP3, TOP6BL, TPSAB1, TRAF4, TRAT1, TREM1, TREM2, TREML2, TRIB2, TRPM4, TRPM6, TSHR, TTC38, TXK, TYR, UBASH3A, UGT1A8, UGT2B17, UPK3A, VILL, VNN1, VNN2, VPREB3, WNT5B, WNT7A, ZAP70, ZBP1, ZBTB10, ZBTB32, ZFP36L2, ZNF135, ZNF165, ZNF222, ZNF286A, ZNF324, ZNF442
Column: 12885_2019_5927_MOESM6_ESM.xlsx-LM22-Gene_symbol
Caption: (2) C1, (3) C2, (4) LM22 + C1, (5) LM22 + C1 + T1, (**6**)  Table S5. The seven reference GEPs matrices constructed using scRNA-seq data, related to Additional file 1: Figure S5. (XLSX 640 kb)

Genes (132): A2M, ABCC4, ACVRL1, ADCY4, ADCYAP1, ADGRA2, ADGRF5, ADGRL4, APLNR, BCL11B, BLNK, CALB2, CALCRL, CCR7, CD14, CD163, CD19, CD2, CD28, CD3D, CD3E, CD3G, CD4, CD40, CD6, CD68, CD79A, CD79B, CD80, CD83, CD8A, CD8B, CD96, CDH1, CDH5, CEACAM8, CLEC14A, CLEC3B, CMA1, CNRIP1, COL15A1, COL1A2, COL3A1, COL6A1, CPA3, CSF1R, CTLA4, CTSG, DCN, EBF1, ECSCR, EDNRB, EMCN, ENG, ESAM, FAP, FCGR3A, FCGR3B, FCRL5, FOXP3, GATA2, GIMAP5, GIMAP8, GNG11, GZMA, GZMB, GZMH, GZMK, HDC, HPGD, HPGDS, IL2RA, ITGA9, ITM2A, JAM2, KDR, KIT, KLRB1, KLRC1, KLRD1, KLRF1, KLRK1, KRT14, KRT16, LAG3, LCK, LDB2, LRRC32, MAOB, MLPH, MPO, MS4A1, MS4A2, MYCT1, NCALD, NCAM1, NR0B1, PDCD1, PDGFD, PDPN, PECAM1, PLVAP, PPM1H, PRF1, PRG2, PRKCQ, PTGS1, PTPRB, RGS5, RHOJ, ROBO4, S1PR1, SCG2, SH2D1A, SIGLEC6, SKAP1, SLAMF7, SLC18A2, SLC24A3, SPARCL1, TAL1, TCF7, TEK, TIE1, TIGIT, TM4SF18, TPSAB1, TPSB2, TRAT1, VWA5A, VWF, ZNF423
Column: 12885_2019_5927_MOESM6_ESM.xlsx-C1-Gene_symbol
Caption: (2) C1, (3) C2, (4) LM22 + C1, (5) LM22 + C1 + T1, (**6**)  Table S5. The seven reference GEPs matrices constructed using scRNA-seq data, related to Additional file 1: Figure S5. (XLSX 640 kb)

Genes (573): A2M, ACKR1, ACTA2, ACTN1, ADA2, ADAMTS1, ADCY4, ADGRL4, ADIRF, AEBP1, AIF1, AKR1A1, AKR1C1, ALDH2, ALDH3A1, ALOX5, ALOX5AP, ANKRD10, ANXA1, ANXA2, ANXA5, ANXA6, ANXA8L1, AQP1, AREG, ARHGAP10, ARHGAP18, ARHGDIB, ARHGEF6, ARPC1B, ARPC3, ASAH1, ATF3, ATP1B3, ATP6AP1, ATP6AP2, ATP6V0B, ATP6V1B2, ATP6V1F, AXL, BATF, BCL2A1, BGN, BIRC3, BLNK, BLVRB, BTG1, BTK, BZW1, C16orf54, C1QA, C1QB, C1QBP, C1QC, C1R, C1S, C1orf162, C3AR1, CALCRL, CALD1, CALHM6, CALML3, CAPG, CARD16, CAV1, CAVIN1, CAVIN2, CAVIN3, CBR1, CCL22, CCL3, CCL4, CCL4L1, CCL4L2, CCL5, CCN1, CCN2, CCR7, CCR8, CCT5, CD14, CD163, CD2, CD200, CD27, CD34, CD38, CD3D, CD3E, CD3G, CD4, CD40, CD52, CD53, CD59, CD63, CD68, CD69, CD7, CD74, CD79A, CD82, CD83, CD86, CD8A, CD9, CD93, CD96, CDH1, CDH3, CDH5, CDKN1A, CFI, CFP, CLCA2, CLDN5, CLEC14A, CLEC2D, CLEC7A, CLIC2, CLU, CNIH4, CNN3, COL15A1, COL1A1, COL1A2, COL3A1, COL4A1, COL4A2, COL6A2, CORO1A, COTL1, COXFA4L3, CPA3, CPVL, CREB3L2, CRIP1, CRIP2, CRISPLD2, CRTAM, CRYAB, CSF1R, CSF2RA, CSRP2, CST3, CST7, CTLA4, CTNNBL1, CTSB, CTSC, CTSD, CTSG, CTSH, CTSL, CTSS, CTSW, CTTN, CXCL12, CXCL13, CXCL14, CXCL16, CXCL2, CXCR4, CXCR6, CYBA, CYBB, CYRIA, CYYR1, DAPP1, DCN, DERL3, DHCR24, DIPK2B, DNAJB9, DPYSL2, DSG3, DSP, DSTN, DUSP2, DUSP23, DUSP4, EBF1, EBI3, ECSCR, EFNA1, EGFL7, EGR1, EHD4, EMP1, ENG, EPAS1, EPCAM, ERICH1, ESAM, F13A1, FABP5, FBP1, FCER1A, FCER1G, FCGR2A, FCGR3A, FCGRT, FERMT3, FGD2, FGL2, FHL1, FKBP11, FKBP1A, FKBP2, FKBP9, FLT3, FN1, FOXP3, FSCN1, FSTL1, FTL, FXYD3, FYN, GADD45A, GATA2, GEM, GIMAP4, GIMAP7, GJB2, GLRX, GLUL, GNG11, GNLY, GPNMB, GPR183, GPX1, GPX3, GPX4, GRN, GRSF1, GSN, GSTO1, GSTP1, GZMA, GZMB, GZMH, GZMK, H2AZ1, HAVCR2, HCK, HCLS1, HCST, HDC, HERPUD1, HEXB, HLA-DMA, HLA-DMB, HLA-DPA1, HLA-DPB1, HLA-DQA1, HLA-DQB1, HLA-DRA, HLA-DRB1, HLA-DRB5, HM13, HPGD, HPGDS, HSP90B1, HSPB1, HYAL2, ICOS, ID1, ID2, ID3, IDO1, IFI27, IFI30, IFITM2, IFITM3, IFNGR1, IGFBP4, IGFBP7, IGLL5, IGSF6, IL15, IL1R2, IL2RA, IL2RB, IL2RG, IL32, IL33R, IL4I1, IL7R, INSR, IRF4, IRF8, ISG20, ISLR, ITGA5, ITGB2, ITGB4, ITM2A, ITM2C, JAML, JCHAIN, JUP, KIT, KLRK1, KRT14, KRT15, KRT16, KRT17, KRT18, KRT19, KRT5, KRT6A, KRT6B, KRT8, KRTCAP2, KYNU, LAD1, LAMB1, LAMB2, LAMB3, LAMP3, LAPTM4A, LAPTM5, LAT, LAT2, LCK, LGALS1, LGALS2, LGALS3BP, LGALS7, LGALS7B, LGMN, LHFPL6, LILRB4, LIMCH1, LIPA, LITAF, LMNA, LSP1, LST1, LTB, LTBP1, LTC4S, LUM, LY75, LYPD3, LYZ, MAGEA4, MAGEH1, MAOB, MARCKSL1, MDK, MFAP4, MFGE8, MFSD1, MGLL, MGP, MNDA, MRC1, MRPS24, MS4A2, MS4A4A, MS4A6A, MS4A7, MSR1, MT1X, MT2A, MTUS1, MYDGF, MYL9, MZB1, NCF2, NDUFB9, NDUFS5, NFIB, NINJ1, NKG7, NME1, NME2, NNMT, NPC2, NPDC1, NR4A1, NRP1, NSMCE1, NUB1, NUCB2, NUPR1, OLR1, PBXIP1, PCOLCE, PDGFRB, PDIA4, PDLIM1, PECAM1, PELI1, PERP, PFKFB3, PILRA, PIM2, PIP4K2A, PKIG, PLAUR, PLEK, PLIN2, PLPP5, PLS3, PLSCR1, PLVAP, PLXDC2, PMAIP1, PMP22, POGLUT1, PON2, PPIB, PPT1, PRCP, PRDM1, PRDX2, PRDX4, PRDX5, PRF1, PRSS23, PRXL2A, PSAP, PSMB5, PTGS1, PTPN22, PTPN6, PTPRC, PTPRCAP, PYCARD, RAB13, RAB30, RAB31, RAB8B, RAB9A, RABAC1, RAC2, RAMP2, RAMP3, RARRES2, RASD1, RASSF2, RASSF4, RBP1, RGS1, RGS13, RGS2, RHEX, RIPK2, RNASE1, RNASE6, RNASET2, RNF130, RNF144B, RPN2, RPS10, RUFY3, S100A10, S100A11, S100A14, S100A16, S100A2, S100A4, S100A9, S1PR1, SAMSN1, SAT1, SCPEP1, SDC1, SDF2L1, SEC11C, SELENOK, SELENOM, SELENOS, SELENOW, SELL, SERPINA1, SERPINB5, SERPINF1, SERPING1, SERPINH1, SFN, SGK1, SH2D1A, SIRPG, SLA, SLAMF7, SLC18A2, SLC2A1, SLC31A2, SLC3A2, SLC7A8, SLCO2A1, SOD2, SPARC, SPARCL1, SPCS2, SPINT2, SPOCK2, SPP1, SSR4, ST3GAL6, ST6GAL1, STARD7, STK17B, STOM, SYNGR2, TACSTD2, TAGLN, TBC1D4, TBC1D8, TBXAS1, TCF4, TECR, TENT5C, TFPI, TGFBI, TGM2, THBS1, TIGIT, TIMP1, TIMP3, TKT, TLR2, TM4SF1, TMEM176A, TMEM176B, TNFAIP2, TNFAIP3, TNFRSF18, TNFRSF1B, TNFRSF4, TNFSF13, TP53INP1, TP63, TPD52, TPM1, TPM2, TPP1, TPSAB1, TPSB2, TPSD1, TRAF1, TRAFD1, TRAT1, TRIM29, TSC22D1, TSPAN4, TSPAN7, TSPO, TUBA1C, TUBA4A, TUBB, TUBB6, TXN, TXNDC5, TYMP, TYROBP, UBE2F, UCP2, UQCRC1, VAMP5, VAMP8, VIM, VOPP1, VSIG4, VWA5A, VWF, WWTR1, XBP1, ZFAND5, ZFP36L2
Column: 12885_2019_5927_MOESM6_ESM.xlsx-C2-Gene_symbol
Caption: (2) C1, (3) C2, (4) LM22 + C1, (5) LM22 + C1 + T1, (**6**)  Table S5. The seven reference GEPs matrices constructed using scRNA-seq data, related to Additional file 1: Figure S5. (XLSX 640 kb)

Genes (598): A2M, ABCB4, ABCB9, ABCC4, ACAP1, ACHE, ACP5, ACVRL1, ADAM28, ADAMDEC1, ADAMTS3, ADCY4, ADCYAP1, ADGRA2, ADGRE1, ADGRE2, ADGRE3, ADGRF5, ADGRG3, ADGRL4, ADRB2, AIF1, AIM2, ALOX15, ALOX5, AMPD1, ANGPT4, ANKRD55, APLNR, APOBEC3A, APOBEC3G, APOL3, APOL6, AQP9, ARHGAP22, ARRB1, ASGR1, ASGR2, ATP8B4, AZU1, BACH2, BANK1, BARX2, BCL11B, BCL2A1, BCL7A, BEND5, BFSP1, BHLHE41, BIRC3, BLK, BLNK, BMP2K, BPI, BRAF, BRSK2, BST1, BTNL8, C1orf54, C3AR1, C5AR1, C5AR2, CA8, CALB2, CALCRL, CAMP, CASP5, CCDC102B, CCL1, CCL13, CCL14, CCL17, CCL18, CCL19, CCL20, CCL22, CCL23, CCL4, CCL5, CCL7, CCL8, CCND2, CCR10, CCR2, CCR3, CCR5, CCR6, CCR7, CD14, CD160, CD163, CD180, CD19, CD1A, CD1B, CD1C, CD1D, CD1E, CD2, CD209, CD22, CD244, CD247, CD27, CD28, CD300A, CD33, CD37, CD38, CD3D, CD3E, CD3G, CD4, CD40, CD40LG, CD5, CD6, CD68, CD69, CD7, CD70, CD72, CD79A, CD79B, CD80, CD83, CD86, CD8A, CD8B, CD96, CDA, CDC25A, CDH1, CDH12, CDH5, CDHR1, CDK6, CEACAM3, CEACAM8, CEMP1, CFP, CHI3L1, CHI3L2, CHST15, CHST7, CLC, CLEC10A, CLEC14A, CLEC2D, CLEC3B, CLEC4A, CLEC7A, CLIC2, CMA1, CMKLR2, CNRIP1, COL15A1, COL1A2, COL3A1, COL6A1, COL8A2, COLQ, CPA3, CR2, CREB5, CRISP3, CRTAM, CRYBB1, CSF1, CSF1R, CSF2, CSF3R, CST7, CTLA4, CTSG, CTSW, CXCL10, CXCL11, CXCL13, CXCL3, CXCL5, CXCL9, CXCR1, CXCR2, CXCR5, CXCR6, CYP27A1, CYP27B1, DACH1, DAPK2, DCN, DCSTAMP, DEFA4, DENND5B, DEPDC5, DGKA, DHRS11, DHX58, DPEP2, DPP4, DSC1, DUSP2, EAF2, EBF1, EBI3, ECSCR, EDNRB, EFNA5, EGR2, ELANE, EMCN, ENG, EPB41, EPHA1, EPN2, ESAM, ETS1, ETV3, FAM124B, FAM174B, FAP, FASLG, FBXL8, FCER1A, FCER2, FCGR2B, FCGR3A, FCGR3B, FCMR, FCN1, FCRL2, FCRL5, FES, FFAR2, FLT3LG, FLVCR2, FOSB, FOXP3, FPR1, FPR2, FPR3, FRK, FRMD4A, FRMD8, FZD2, FZD3, GAL3ST4, GALR1, GASK1B, GATA2, GFI1, GGT5, GIMAP5, GIMAP8, GIPR, GNG11, GNG7, GNLY, GPC4, GPR171, GPR18, GPR183, GPR19, GPR25, GPR65, GRAP2, GSTT1, GYPE, GZMA, GZMB, GZMH, GZMK, GZMM, H2AC8, HAL, HCK, HDC, HESX1, HHEX, HIC1, HK3, HLA-DOB, HLA-DQA1, HNMT, HOXA1, HPGD, HPGDS, HPSE, HRH1, HSPA6, HTR2B, ICA1, ICOS, IDO1, IFI44L, IFNA10, IFNG, IGSF6, IL12B, IL12RB2, IL17A, IL18R1, IL18RAP, IL1A, IL1B, IL21, IL26, IL2RA, IL2RB, IL3, IL33R, IL4, IL4R, IL5, IL5RA, IL7, IL7R, IL9, INKA2, IRAG2, IRF8, ITGA9, ITK, ITM2A, JAM2, KCNA3, KCNG2, KDR, KIR2DL1, KIR2DL4, KIR2DS4, KIR3DL2, KIRREL1, KIT, KLRB1, KLRC1, KLRC3, KLRC4, KLRD1, KLRF1, KLRG1, KLRK1, KRT14, KRT16, KYNU, LAG3, LAIR2, LAMP3, LAT, LCK, LDB2, LEF1, LHCGR, LILRA2, LILRA3, LILRA4, LILRB2, LIME1, LRRC32, LST1, LTA, LTB, LTC4S, LY86, LY9, MACF1, MAGEA11, MAK, MAN1A1, MANEA, MAOB, MAP3K13, MAP4K1, MAP4K2, MAP9, MARCO, MAST1, MBL2, MEFV, MEP1A, MGAM, MICAL3, MLPH, MMP12, MMP25, MMP9, MNDA, MPO, MROH7, MS4A1, MS4A2, MS4A3, MS4A6A, MSC, MXD1, MYB, MYCT1, MZB1, NAALADL1, NCALD, NCAM1, NCF2, NCR3, NFE2, NIPSNAP3B, NKG7, NLRP3, NMBR, NME8, NOD2, NOX3, NPAS1, NPL, NR0B1, NR4A3, NTN3, NTRK1, ORC1, OSM, P2RX1, P2RX5, P2RY10, P2RY13, P2RY14, P2RY2, PADI4, PAQR5, PASK, PAX7, PBXIP1, PCDHA5, PDCD1, PDCD1LG2, PDE6C, PDGFD, PDK1, PDPN, PECAM1, PGGHG, PGLYRP1, PIK3IP1, PKD2L2, PLA1A, PLA2G7, PLCH2, PLEKHF1, PLEKHG3, PLVAP, PMCH, PNOC, PPBP, PPFIBP1, PPM1H, PRF1, PRG2, PRKCQ, PRR5L, PSG2, PTGDR, PTGER2, PTGIR, PTGS1, PTPRB, PTPRCAP, PTPRG, PVRIG, QPCT, RAB27B, RADX, RALGPS2, RASA3, RASGRP2, RASGRP3, RASSF4, RCAN3, REN, RENBP, REPS2, RGS1, RGS13, RGS5, RHOJ, RIPOR2, RNASE2, RNASE6, ROBO4, RPL10L, RRP12, RRP9, RSAD2, RUBCNL, RYR1, S100A12, S1PR1, S1PR5, SAMSN1, SCG2, SCN9A, SEC31B, SELL, SERGEF, SH2D1A, SIGLEC1, SIGLEC6, SIK1, SIRPG, SIT1, SKA1, SKAP1, SLAMF1, SLAMF7, SLAMF8, SLC12A1, SLC12A8, SLC15A3, SLC18A2, SLC24A3, SLC2A6, SLC7A10, SLCO5A1, SMPD3, SMPDL3B, SOCS1, SP140, SPAG4, SPARCL1, SPIB, SPOCK2, SSX1, ST3GAL6, ST6GALNAC4, ST8SIA1, STAP1, STEAP4, STXBP6, TAL1, TBX21, TCF7, TCL1A, TEC, TEK, TEP1, TGM5, TIE1, TIGIT, TLR2, TLR7, TLR8, TM4SF18, TMEM156, TMEM255A, TNFAIP6, TNFRSF10C, TNFRSF11A, TNFRSF13B, TNFRSF17, TNFRSF4, TNFSF14, TNIP3, TOP6BL, TPSAB1, TPSB2, TRAF4, TRAT1, TREM1, TREM2, TREML2, TRIB2, TRPM4, TRPM6, TSHR, TTC38, TXK, TYR, UBASH3A, UGT1A8, UGT2B17, UPK3A, VILL, VNN1, VNN2, VPREB3, VWA5A, VWF, WNT5B, WNT7A, ZAP70, ZBP1, ZBTB10, ZBTB32, ZFP36L2, ZNF135, ZNF165, ZNF222, ZNF286A, ZNF324, ZNF423, ZNF442
Column: 12885_2019_5927_MOESM6_ESM.xlsx-LM22_C1-Gene_symbol
Caption: (2) C1, (3) C2, (4) LM22 + C1, (5) LM22 + C1 + T1, (**6**)  Table S5. The seven reference GEPs matrices constructed using scRNA-seq data, related to Additional file 1: Figure S5. (XLSX 640 kb)

Genes (617): A2M, ABCB4, ABCB9, ABCC4, ACAP1, ACHE, ACP5, ACVRL1, ADAM28, ADAMDEC1, ADAMTS3, ADCY4, ADCYAP1, ADGRA2, ADGRE1, ADGRE2, ADGRE3, ADGRF5, ADGRG3, ADGRL4, ADRB2, AIF1, AIM2, ALOX15, ALOX5, AMPD1, ANGPT4, ANKRD55, APLNR, APOBEC3A, APOBEC3G, APOL3, APOL6, AQP9, ARHGAP22, ARRB1, ASGR1, ASGR2, ATP8B4, AZU1, BACH2, BANK1, BARX2, BCL11B, BCL2A1, BCL7A, BEND5, BFSP1, BHLHE41, BIRC3, BLK, BLNK, BMP2K, BPI, BRAF, BRSK2, BST1, BTNL8, C1orf54, C3AR1, C5AR1, C5AR2, CA8, CALB2, CALCRL, CAMP, CASP5, CCDC102B, CCL1, CCL13, CCL14, CCL17, CCL18, CCL19, CCL20, CCL22, CCL23, CCL3, CCL4, CCL5, CCL7, CCL8, CCND2, CCR10, CCR2, CCR3, CCR5, CCR6, CCR7, CCR8, CD14, CD160, CD163, CD180, CD19, CD1A, CD1B, CD1C, CD1D, CD1E, CD2, CD209, CD22, CD244, CD247, CD27, CD28, CD300A, CD33, CD37, CD38, CD3D, CD3E, CD3G, CD4, CD40, CD40LG, CD5, CD6, CD68, CD69, CD7, CD70, CD72, CD79A, CD79B, CD80, CD83, CD86, CD8A, CD8B, CD96, CDA, CDC25A, CDH1, CDH12, CDH5, CDHR1, CDK6, CEACAM3, CEACAM8, CEMP1, CFP, CHI3L1, CHI3L2, CHST15, CHST7, CLC, CLEC10A, CLEC14A, CLEC2D, CLEC3B, CLEC4A, CLEC7A, CLIC2, CMA1, CMKLR2, CNRIP1, COL15A1, COL1A2, COL3A1, COL6A1, COL8A2, COLQ, CPA3, CR2, CREB5, CRISP3, CRTAM, CRYBB1, CSF1, CSF1R, CSF2, CSF3R, CST7, CTLA4, CTSC, CTSG, CTSW, CXCL10, CXCL11, CXCL13, CXCL3, CXCL5, CXCL9, CXCR1, CXCR2, CXCR5, CXCR6, CYP27A1, CYP27B1, DACH1, DAPK2, DCN, DCSTAMP, DEFA4, DENND5B, DEPDC5, DGKA, DHRS11, DHX58, DPEP2, DPP4, DSC1, DUSP2, EAF2, EBF1, EBI3, ECSCR, EDNRB, EFNA5, EGR2, ELANE, EMCN, ENG, ENTPD1, EPB41, EPHA1, EPN2, ESAM, ETS1, ETV3, FAM124B, FAM174B, FAP, FASLG, FBXL8, FCER1A, FCER2, FCGR2B, FCGR3A, FCGR3B, FCMR, FCN1, FCRL2, FCRL3, FCRL5, FES, FFAR2, FLT3LG, FLVCR2, FOSB, FOXP3, FPR1, FPR2, FPR3, FRK, FRMD4A, FRMD8, FZD2, FZD3, GAL3ST4, GALR1, GASK1B, GATA2, GFI1, GGT5, GIMAP5, GIMAP8, GIPR, GNG11, GNG7, GNLY, GPC4, GPR171, GPR18, GPR183, GPR19, GPR25, GPR65, GRAP2, GSTT1, GYPE, GZMA, GZMB, GZMH, GZMK, GZMM, H2AC8, HAL, HAVCR2, HCK, HDC, HESX1, HHEX, HIC1, HK3, HLA-DOB, HLA-DQA1, HNMT, HOXA1, HPGD, HPGDS, HPSE, HRH1, HSPA6, HTATIP2, HTR2B, ICA1, ICOS, IDO1, IFI44L, IFNA10, IFNG, IGSF6, IL12B, IL12RB2, IL17A, IL18R1, IL18RAP, IL1A, IL1B, IL1R2, IL21, IL26, IL2RA, IL2RB, IL3, IL33R, IL4, IL4R, IL5, IL5RA, IL7, IL7R, IL9, INKA2, IRAG2, IRF8, ITGA9, ITK, ITM2A, JAM2, KCNA3, KCNG2, KDR, KIR2DL1, KIR2DL4, KIR2DS4, KIR3DL2, KIRREL1, KIT, KLRB1, KLRC1, KLRC3, KLRC4, KLRD1, KLRF1, KLRG1, KLRK1, KRT14, KRT16, KYNU, LAG3, LAIR2, LAMP3, LAT, LAYN, LCK, LDB2, LEF1, LHCGR, LILRA2, LILRA3, LILRA4, LILRB2, LIME1, LRRC32, LST1, LTA, LTB, LTC4S, LY86, LY9, MACF1, MAGEA11, MAGEH1, MAK, MAN1A1, MANEA, MAOB, MAP3K13, MAP4K1, MAP4K2, MAP9, MARCO, MAST1, MBL2, MEFV, MEP1A, MGAM, MICAL3, MLPH, MMP12, MMP25, MMP9, MNDA, MPO, MROH7, MS4A1, MS4A2, MS4A3, MS4A6A, MSC, MXD1, MYB, MYCT1, MYO7A, MZB1, NAALADL1, NCALD, NCAM1, NCF2, NCF4, NCR3, NFE2, NIPSNAP3B, NKG7, NLRP3, NMBR, NME8, NOD2, NOX3, NPAS1, NPL, NR0B1, NR4A3, NTN3, NTRK1, ORC1, OSM, P2RX1, P2RX5, P2RY10, P2RY13, P2RY14, P2RY2, PADI4, PAQR5, PARK7, PASK, PAX7, PBXIP1, PCDHA5, PDCD1, PDCD1LG2, PDE6C, PDGFD, PDK1, PDPN, PECAM1, PGGHG, PGLYRP1, PHLDA1, PIK3IP1, PKD2L2, PLA1A, PLA2G7, PLCH2, PLEKHF1, PLEKHG3, PLVAP, PMCH, PNOC, PPBP, PPFIBP1, PPM1H, PRDM1, PRF1, PRG2, PRKCQ, PRR5L, PSG2, PTGDR, PTGER2, PTGIR, PTGS1, PTPRB, PTPRCAP, PTPRG, PTTG1, PVRIG, QPCT, RAB27B, RADX, RALGPS2, RASA3, RASGRP2, RASGRP3, RASSF4, RCAN3, REN, RENBP, REPS2, RGS1, RGS13, RGS5, RHOJ, RIPOR2, RNASE2, RNASE6, ROBO4, RPL10L, RRP12, RRP9, RSAD2, RUBCNL, RYR1, S100A12, S1PR1, S1PR5, SAMSN1, SCG2, SCN9A, SEC31B, SELL, SERGEF, SH2D1A, SIGLEC1, SIGLEC6, SIK1, SIRPG, SIT1, SKA1, SKAP1, SLAMF1, SLAMF7, SLAMF8, SLC12A1, SLC12A8, SLC15A3, SLC18A2, SLC24A3, SLC2A6, SLC7A10, SLCO5A1, SMPD3, SMPDL3B, SOCS1, SP140, SPAG4, SPARCL1, SPIB, SPOCK2, SSX1, ST3GAL6, ST6GALNAC4, ST8SIA1, STAP1, STEAP4, STXBP6, TAL1, TBX21, TCF7, TCL1A, TEC, TEK, TEP1, TFRC, TGM5, TIE1, TIGIT, TLR2, TLR7, TLR8, TM4SF18, TMEM156, TMEM255A, TNFAIP6, TNFRSF10C, TNFRSF11A, TNFRSF13B, TNFRSF17, TNFRSF18, TNFRSF4, TNFRSF9, TNFSF14, TNIP3, TOP6BL, TPSAB1, TPSB2, TRAF4, TRAT1, TREM1, TREM2, TREML2, TRIB2, TRPM4, TRPM6, TSHR, TTC38, TXK, TYR, UBASH3A, UGT1A8, UGT2B17, UPK3A, VILL, VNN1, VNN2, VPREB3, VWA5A, VWF, WNT5B, WNT7A, ZAP70, ZBP1, ZBTB10, ZBTB32, ZFP36L2, ZNF135, ZNF165, ZNF222, ZNF286A, ZNF324, ZNF423, ZNF442
Column: 12885_2019_5927_MOESM6_ESM.xlsx-LM22_C1_T1-Gene_symbol
Caption: (2) C1, (3) C2, (4) LM22 + C1, (5) LM22 + C1 + T1, (**6**)  Table S5. The seven reference GEPs matrices constructed using scRNA-seq data, related to Additional file 1: Figure S5. (XLSX 640 kb)

Genes (702): A2M, ABCB4, ABCB9, ABCC4, ACAP1, ACHE, ACP5, ACVRL1, ADAM28, ADAMDEC1, ADAMTS3, ADCY4, ADCYAP1, ADGRA2, ADGRE1, ADGRE2, ADGRE3, ADGRF5, ADGRG3, ADGRL4, ADRB2, AIF1, AIM2, AKR1C1, ALDH3A1, ALOX15, ALOX5, AMPD1, ANGPT4, ANKRD55, ANXA2, ANXA8L1, APLNR, APOBEC3A, APOBEC3G, APOL3, APOL6, AQP9, ARHGAP22, ARRB1, ASGR1, ASGR2, ATP1B3, ATP8B4, AZU1, BACH2, BANK1, BARX2, BCL11B, BCL2A1, BCL7A, BEND5, BFSP1, BHLHE41, BIRC3, BLK, BLNK, BLVRB, BMP2K, BPI, BRAF, BRSK2, BST1, BTNL8, C1QBP, C1S, C1orf54, C3AR1, C5AR1, C5AR2, CA8, CALB2, CALCRL, CALML3, CAMP, CASP5, CBR1, CCDC102B, CCL1, CCL13, CCL14, CCL17, CCL18, CCL19, CCL20, CCL22, CCL23, CCL3, CCL4, CCL5, CCL7, CCL8, CCND2, CCR10, CCR2, CCR3, CCR5, CCR6, CCR7, CCR8, CCT5, CD14, CD160, CD163, CD180, CD19, CD1A, CD1B, CD1C, CD1D, CD1E, CD2, CD209, CD22, CD244, CD247, CD27, CD28, CD300A, CD33, CD37, CD38, CD3D, CD3E, CD3G, CD4, CD40, CD40LG, CD5, CD6, CD68, CD69, CD7, CD70, CD72, CD79A, CD79B, CD80, CD83, CD86, CD8A, CD8B, CD9, CD96, CDA, CDC25A, CDH1, CDH12, CDH3, CDH5, CDHR1, CDK6, CEACAM3, CEACAM8, CEMP1, CFP, CHI3L1, CHI3L2, CHST15, CHST7, CLC, CLCA2, CLEC10A, CLEC14A, CLEC2D, CLEC3B, CLEC4A, CLEC7A, CLIC2, CMA1, CMKLR2, CNIH4, CNRIP1, COL15A1, COL1A2, COL3A1, COL6A1, COL8A2, COLQ, CPA3, CR2, CREB5, CRISP3, CRTAM, CRYBB1, CSF1, CSF1R, CSF2, CSF3R, CST7, CTLA4, CTSC, CTSG, CTSW, CTTN, CXCL10, CXCL11, CXCL13, CXCL14, CXCL3, CXCL5, CXCL9, CXCR1, CXCR2, CXCR5, CXCR6, CYP27A1, CYP27B1, DACH1, DAPK2, DCN, DCSTAMP, DEFA4, DENND5B, DEPDC5, DGKA, DHCR24, DHRS11, DHX58, DPEP2, DPP4, DSC1, DSG3, DSP, DSTN, DUSP2, EAF2, EBF1, EBI3, ECSCR, EDNRB, EFNA1, EFNA5, EGR2, ELANE, EMCN, ENG, ENTPD1, EPB41, EPCAM, EPHA1, EPN2, ESAM, ETS1, ETV3, FABP5, FAM124B, FAM174B, FAP, FASLG, FBXL8, FCER1A, FCER2, FCGR2B, FCGR3A, FCGR3B, FCMR, FCN1, FCRL2, FCRL3, FCRL5, FES, FFAR2, FLT3LG, FLVCR2, FOSB, FOXP3, FPR1, FPR2, FPR3, FRK, FRMD4A, FRMD8, FXYD3, FZD2, FZD3, GAL3ST4, GALR1, GASK1B, GATA2, GFI1, GGT5, GIMAP5, GIMAP8, GIPR, GJB2, GNG11, GNG7, GNLY, GPC4, GPNMB, GPR171, GPR18, GPR183, GPR19, GPR25, GPR65, GRAP2, GSTP1, GSTT1, GYPE, GZMA, GZMB, GZMH, GZMK, GZMM, H2AC8, HAL, HAVCR2, HCK, HDC, HESX1, HHEX, HIC1, HK3, HLA-DOB, HLA-DQA1, HNMT, HOXA1, HPGD, HPGDS, HPSE, HRH1, HSPA6, HSPB1, HTATIP2, HTR2B, ICA1, ICOS, ID1, IDO1, IFI27, IFI44L, IFNA10, IFNG, IGSF6, IL12B, IL12RB2, IL17A, IL18R1, IL18RAP, IL1A, IL1B, IL1R2, IL21, IL26, IL2RA, IL2RB, IL3, IL33R, IL4, IL4R, IL5, IL5RA, IL7, IL7R, IL9, INKA2, IRAG2, IRF8, ITGA9, ITGB4, ITK, ITM2A, JAM2, JUP, KCNA3, KCNG2, KDR, KIR2DL1, KIR2DL4, KIR2DS4, KIR3DL2, KIRREL1, KIT, KLRB1, KLRC1, KLRC3, KLRC4, KLRD1, KLRF1, KLRG1, KLRK1, KRT14, KRT15, KRT16, KRT17, KRT18, KRT19, KRT5, KRT6A, KRT6B, KRT8, KYNU, LAD1, LAG3, LAIR2, LAMB3, LAMP3, LAT, LAYN, LCK, LDB2, LEF1, LGALS3BP, LGALS7, LGALS7B, LHCGR, LILRA2, LILRA3, LILRA4, LILRB2, LIME1, LRRC32, LST1, LTA, LTB, LTC4S, LY86, LY9, LYPD3, MACF1, MAGEA11, MAGEA4, MAGEH1, MAK, MAN1A1, MANEA, MAOB, MAP3K13, MAP4K1, MAP4K2, MAP9, MARCO, MAST1, MBL2, MDK, MEFV, MEP1A, MGAM, MICAL3, MLPH, MMP12, MMP25, MMP9, MNDA, MPO, MROH7, MRPS24, MS4A1, MS4A2, MS4A3, MS4A6A, MSC, MT1X, MXD1, MYB, MYCT1, MYO7A, MZB1, NAALADL1, NCALD, NCAM1, NCF2, NCF4, NCR3, NDUFB9, NDUFS5, NFE2, NIPSNAP3B, NKG7, NLRP3, NMBR, NME1, NME2, NME8, NOD2, NOX3, NPAS1, NPL, NR0B1, NR4A3, NTN3, NTRK1, ORC1, OSM, P2RX1, P2RX5, P2RY10, P2RY13, P2RY14, P2RY2, PADI4, PAQR5, PARK7, PASK, PAX7, PBXIP1, PCDHA5, PDCD1, PDCD1LG2, PDE6C, PDGFD, PDK1, PDLIM1, PDPN, PECAM1, PERP, PGGHG, PGLYRP1, PHLDA1, PIK3IP1, PKD2L2, PLA1A, PLA2G7, PLCH2, PLEKHF1, PLEKHG3, PLS3, PLVAP, PMCH, PNOC, PPBP, PPFIBP1, PPM1H, PRDM1, PRDX2, PRDX5, PRF1, PRG2, PRKCQ, PRR5L, PRXL2A, PSG2, PSMB5, PTGDR, PTGER2, PTGIR, PTGS1, PTPRB, PTPRCAP, PTPRG, PTTG1, PVRIG, QPCT, RAB27B, RADX, RALGPS2, RASA3, RASGRP2, RASGRP3, RASSF4, RBP1, RCAN3, REN, RENBP, REPS2, RGS1, RGS13, RGS5, RHOJ, RIPOR2, RNASE2, RNASE6, ROBO4, RPL10L, RPS10, RRP12, RRP9, RSAD2, RUBCNL, RYR1, S100A10, S100A12, S100A14, S100A16, S100A2, S100A9, S1PR1, S1PR5, SAMSN1, SCG2, SCN9A, SCPEP1, SDC1, SEC31B, SELL, SERGEF, SERPINB5, SFN, SH2D1A, SIGLEC1, SIGLEC6, SIK1, SIRPG, SIT1, SKA1, SKAP1, SLAMF1, SLAMF7, SLAMF8, SLC12A1, SLC12A8, SLC15A3, SLC18A2, SLC24A3, SLC2A1, SLC2A6, SLC3A2, SLC7A10, SLC7A8, SLCO5A1, SMPD3, SMPDL3B, SOCS1, SP140, SPAG4, SPARCL1, SPIB, SPINT2, SPOCK2, SSX1, ST3GAL6, ST6GALNAC4, ST8SIA1, STAP1, STEAP4, STXBP6, TACSTD2, TAL1, TBX21, TCF7, TCL1A, TEC, TEK, TEP1, TFRC, TGFBI, TGM5, TIE1, TIGIT, TKT, TLR2, TLR7, TLR8, TM4SF1, TM4SF18, TMEM156, TMEM255A, TNFAIP6, TNFRSF10C, TNFRSF11A, TNFRSF13B, TNFRSF17, TNFRSF18, TNFRSF4, TNFRSF9, TNFSF14, TNIP3, TOP6BL, TP63, TPSAB1, TPSB2, TRAF4, TRAT1, TREM1, TREM2, TREML2, TRIB2, TRIM29, TRPM4, TRPM6, TSHR, TTC38, TXK, TXN, TYR, UBASH3A, UGT1A8, UGT2B17, UPK3A, UQCRC1, VILL, VNN1, VNN2, VPREB3, VWA5A, VWF, WNT5B, WNT7A, ZAP70, ZBP1, ZBTB10, ZBTB32, ZFP36L2, ZNF135, ZNF165, ZNF222, ZNF286A, ZNF324, ZNF423, ZNF442
Column: 12885_2019_5927_MOESM6_ESM.xlsx-LM22_C1_T1_M1-Gene_symbol
Caption: (2) C1, (3) C2, (4) LM22 + C1, (5) LM22 + C1 + T1, (**6**)  Table S5. The seven reference GEPs matrices constructed using scRNA-seq data, related to Additional file 1: Figure S5. (XLSX 640 kb)

Paper: PMC6642583 (part 1 of 2)
